Gene lists read by software from the paper's tables and supplementary files (Rummagene). Names were converted to human gene symbols, whatever the organism studied; row order is not kept.

Genes (6): CCL2 FGF1 HGF MMP1 MMP2 TIMP1
Column: 41598_2025_Article_87939.nxml-Table_2-Protein

Paper: PMC11775170
